Paper: PMC7928192
Gene lists read by software from the paper's tables and supplementary files (Rummagene). Names were converted to human gene symbols, whatever the organism studied; row order is not kept.

Column: v1.xml-Table_3-Gene
Genes (6): TERF2, TERT, CNOT12, TNKS, TEP1, TERF1

Column: v1.xml-Table_4-Gene
Genes (7): PINX1, TNKS, TEP1, TERT, TERF1, TERF2, ACD

Column: v1.xml-Table_5-SNP
Genes (6): PINX1, TNKS, TERF1, ACD, TERT, TERF2

Column: v1.xml-Table_6-Gene
Genes (8): TERF1, CNOT12, TEP1, TNKS, TERT, TERF2IP, PINX1, POT1
